Paper: PMC4159107
Source: Rummagene, which extracts columns of genes from supplementary tables. Genes are given as human symbols even where the study used another organism, and not in the table's order.

Column: 1742-4682-11-37.pdf-1-Ensembl_gene_ID
Genes (7): ESR1, GJA1, NR3C2, PCDH10, UBC, VIM, ZNF148

Column: 1742-4682-11-37.pdf-1-Gene_symbol
Genes (8): ESR1, GJA1, MT-ND1, NR3C2, PCDH10, UBC, VIM, ZNF148
